Source: Rummagene, which extracts columns of genes from supplementary tables. Genes are given as human symbols even where the study used another organism, and not in the table's order.

Genes (12): BBS9 C12orf57 C2 C3 C4A C5 C6 C7 C9 PLAC8 SUPT20H TBL1XR1
Column: mmc4.xlsx-Sheet1-Supplemental_Table_3_List_of_22_CC_domain-binding_protein_candidates

Paper: PMC11573908
